Source: Rummagene, which extracts columns of genes from supplementary tables. Genes are given as human symbols even where the study used another organism, and not in the table's order.

Genes (19): FAU HTR1E PSMD1 RPS13 RPS15 RPS16 RPS17 RPS18 RPS19 RPS20 RPS21 RPS23 RPS24 RPS25 RPS26 RPS27 RPS28 RPS29 RPS5
Column: 41467_2021_26745_MOESM6_ESM.xlsx-Supplementary_Data_4-Patient_ID; 41467_2021_26745_MOESM12_ESM.xlsx-Fig_1e-sample; 41467_2021_26745_MOESM12_ESM.xlsx-Fig_3d-Samplle; 41467_2021_26745_MOESM12_ESM.xlsx-Fig_3g_f-sample; 41467_2021_26745_MOESM12_ESM.xlsx-Fig_4a_b_c-sample; and 12 more
Caption: TCGA showed that the frequency of chromothripsis is greater than 50% in several cancer types**4**  Supplementary Data 4

Genes (18): FAU HTR1E RPS13 RPS15 RPS16 RPS17 RPS18 RPS19 RPS20 RPS21 RPS23 RPS24 RPS25 RPS26 RPS27 RPS28 RPS29 RPS5
Column: 41467_2021_26745_MOESM6_ESM.xlsx-Sheet1-S1
Caption: TCGA showed that the frequency of chromothripsis is greater than 50% in several cancer types**4**  Supplementary Data 4

Genes (15): FAU HTR1E PSMD1 RPS13 RPS16 RPS17 RPS18 RPS19 RPS23 RPS24 RPS25 RPS26 RPS27 RPS28 RPS5
Column: 41467_2021_26745_MOESM4_ESM.xlsx-Supplementary_Data_2-Sample; 41467_2021_26745_MOESM12_ESM.xlsx-Fig_1b-Sample; 41467_2021_26745_MOESM12_ESM.xlsx-Suppl_Fig_2a_b-sample; 41467_2021_26745_MOESM12_ESM.xlsx-Suppl_Fig_6d-samplle; 41467_2021_26745_MOESM12_ESM.xlsx-Suppl_Fig_9a_b-sample
Caption: and ecDNA can be identified from WGS data using amplification region reconstruction tool, AmpliconArchitect (AA)**2**  Supplementary Data 2

Genes (28): ARNT BIRC3 CBFB CCNE1 COL1A1 EXT2 FANCG FGFR2 H3-3B KAT6B KDM6A KIF5B KRAS LHFPL6 LMO2 MUC1 MYC MYH9 NOTCH1 NUP214 PAX8 POU5F1 RAD51B SS18 TERT TFRC TP53 TPM4
Column: 41467_2021_26745_MOESM4_ESM.xlsx-Supplementary_Data_2-Name_of_Oncogenes_or_tumor_supresson_genes_in_the_ecDNA
Caption: and ecDNA can be identified from WGS data using amplification region reconstruction tool, AmpliconArchitect (AA)**2**  Supplementary Data 2

Genes (30): ARNT ATP1A1 ATP2B3 BCL3 BIRC3 BRD3 CALR CAMTA1 CBFB CBLC CCND1 CCNE1 CD74 CDK12 CDK6 CEBPA CIITA EGFR ERBB2 FGFR2 IRF4 KIF5B MUC1 MYC NOTCH1 PPARG RAF1 RARA SMARCE1 TERT
Column: 41467_2021_26745_MOESM12_ESM.xlsx-Fig_1d-GeneID

Genes (8): FAU HTR1E RPS21 RPS25 RPS26 RPS27 RPS28 RPS29
Column: 41467_2021_26745_MOESM12_ESM.xlsx-Fig_2a-Sample; 41467_2021_26745_MOESM12_ESM.xlsx-Fig_2c-sample; 41467_2021_26745_MOESM12_ESM.xlsx-Suppl_Fig_5a-name; 41467_2021_26745_MOESM12_ESM.xlsx-Suppl_Fig_5b-sample

Genes (14): FAU HTR1E PSMD1 RPS13 RPS16 RPS17 RPS18 RPS19 RPS23 RPS24 RPS25 RPS26 RPS27 RPS5
Column: 41467_2021_26745_MOESM12_ESM.xlsx-Suppl_Fig_3a-sample

Genes (75): ARNT ATP1A1 ATP2B3 BCL3 BIRC3 BRD3 CALR CAMTA1 CBFB CBLC CCND1 CCNE1 CD74 CDK12 CDK6 CEBPA CIITA COL1A1 DNM2 EGFR ERBB2 ERCC2 EXT2 FANCD2 FANCG FGFR2 FNBP1 FOXP1 H3-3B IRF4 KAT6B KDM6A KIF5B KRAS LASP1 LHFPL6 LMO2 LYL1 MET MITF MLLT6 MUC1 MYC MYH9 NOTCH1 NOTCH2 NUMA1 NUP214 PAX8 POU5F1 PPARG PRF1 RAD51B RAF1 RALGDS RARA RECQL4 RET RPL22 SET SMARCA4 SMARCE1 SS18 SUFU TENT5C TERT TFRC TMPRSS2 TNFRSF14 TP53 TPM3 TPM4 TRRAP TSC2 WWTR1
Column: 41467_2021_26745_MOESM12_ESM.xlsx-Suppl_Fig_3a-gene

Genes (130): ABL2 AKAP9 AKT2 ARID2 ASPSCR1 ASXL1 ATP1A1 BLM BRCA2 BRD4 BRIP1 CALR CANT1 CARD11 CCND1 CCND3 CCNE1 CD274 CD74 CD79A CD79B CDK12 CDK4 CDK6 CDX2 CEBPA CIC CIITA COL1A1 COX6C CRTC3 CTNNB1 DDB2 DDX5 DNM2 EGFR ELL ERBB2 ETV1 EXT1 FANCG FGFR1 FGFR2 FH FLT3 FOXL2 FOXP1 GNAS H3-3A H3-3B HIP1 HMGA2 HNRNPA2B1 HOOK3 HOXA11 HOXA13 HOXA9 HOXC11 HOXC13 IDH2 IKZF1 JAK2 JAK3 JAZF1 KDM5A KDM6A KIF5B KRAS LASP1 LCP1 LHFPL6 LIFR LYL1 MAFB MAX MDM2 MET MITF MLLT1 MLLT6 MSH2 MYB MYC MYCL MYCN NCOA2 NCOA4 NRAS NSD3 NTRK3 NUP98 PAX5 PAX7 PAX8 PCM1 PDGFRB PICALM PIM1 PMS2 POU2AF1 POU5F1 PRKAR1A RAC1 RAD21 RARA RB1 RMI2 SBDS SDC4 SMARCA4 SMARCE1 SNX29 SOCS1 SRSF2 SS18L1 STAT3 STAT5B TAF15 TENT5C TERT TFEB TNFAIP3 TNFRSF17 TOP1 TPM4 TRIM33 TRRAP TTL UBR5 WIF1
Column: 41467_2021_26745_MOESM12_ESM.xlsx-Suppl_Fig_3b_top-Unnamed_3

Genes (351): ABI1 ABL1 ABL2 AFDN AKAP9 AKT1 AKT2 ARHGEF12 ARID1A ARID2 ARNT ASPSCR1 ASXL1 ATF1 ATM ATP1A1 ATP2B3 AXIN1 BAP1 BCL11A BCL11B BCL3 BCL6 BCL9 BCOR BCR BIRC3 BMPR1A BRAF BRCA1 BRCA2 BRD3 BRD4 BRIP1 BUB1B CACNA1D CALR CAMTA1 CANT1 CARD11 CARS1 CBFB CBL CBLB CBLC CCDC6 CCNB1IP1 CCND1 CCND2 CCND3 CCNE1 CD274 CD79A CD79B CDC73 CDH1 CDH11 CDK12 CDK4 CDK6 CDKN2A CDX2 CEBPA CEP43 CHCHD7 CHEK2 CIC CIITA CLTC CLTCL1 CNOT3 COL1A1 COX6C CREB3L1 CREB3L2 CREBBP CTNNB1 CYLD DAXX DDB2 DDIT3 DDX10 DDX5 DDX6 DEK DICER1 DNM2 ECT2L EGFR EIF4A2 ELK4 ELL ELN ERBB2 ERCC2 ERCC3 ERCC4 ERCC5 ERG ETV1 ETV4 ETV5 ETV6 EWSR1 EXT1 EXT2 EZH2 EZR FANCC FANCD2 FANCE FANCF FANCG FBXW7 FCGR2B FGFR1 FGFR2 FGFR3 FH FLI1 FLT3 FNBP1 FOXA1 FOXL2 FOXP1 FSTL3 FUS GAS7 GATA1 GATA2 GATA3 GMPS GNA11 GNAQ GNAS GOLGA5 GOPC GPHN H3-3A H3-3B H3C2 H4C9 HERPUD1 HEY1 HIP1 HLF HMGA1 HMGA2 HNRNPA2B1 HOOK3 HOXA11 HOXA13 HOXA9 HRAS IKZF1 IL21R IL7R IRF4 JAK2 JAK3 JAZF1 KAT6B KCNJ5 KDM5A KDM6A KIAA1549 KIF5B KLF4 KLK2 KMT2A KMT2C KRAS KTN1 LASP1 LCP1 LHFPL6 LIFR LMO1 LMO2 LPP LYL1 MAFB MAML2 MAP2K2 MAX MDM2 MDM4 MEN1 MET MITF MLF1 MLH1 MLLT1 MLLT10 MLLT3 MLLT6 MN1 MPL MRTFA MSI2 MUC1 MYB MYC MYCL MYD88 MYH11 MYH9 NCOA2 NCOA4 NDRG1 NF1 NF2 NFIB NFKB2 NIN NKX2-1 NOTCH1 NOTCH2 NR4A3 NRAS NSD2 NSD3 NT5C2 NTRK1 NUMA1 NUP214 NUP98 NUTM1 NUTM2A OLIG2 OMD PAFAH1B2 PALB2 PAX5 PAX7 PAX8 PBRM1 PBX1 PCM1 PCSK7 PDE4DIP PDGFB PER1 PICALM PIK3CA PIM1 PLAG1 PMS2 POT1 POU2AF1 POU5F1 PPARG PPP2R1A PRCC PRDM16 PRF1 PRKAR1A PTEN PTPRC RAC1 RAD21 RAD51B RAF1 RALGDS RARA RB1 RECQL4 REL RET RMI2 RNF43 ROS1 RPL22 RPN1 RUNX1 SBDS SDC4 SDHB SDHC SDHD SET SETD2 SH3GL1 SLC45A3 SMARCA4 SMARCB1 SMARCE1 SMO SNX29 SOCS1 SOX2 SRGAP3 SRSF2 SS18 SS18L1 SSX1 SSX4 STAT3 STAT5B STK11 SUFU SUZ12 SYK TAF15 TAL2 TBL1XR1 TCEA1 TCF3 TCF7L2 TCL1A TENT5C TERT TFE3 TFEB TFG TFPT TFRC TLX1 TMPRSS2 TNFAIP3 TNFRSF14 TNFRSF17 TOP1 TP53 TPM3 TPM4 TPR TRAF7 TRIM27 TRIM33 TRIP11 TRRAP TSC1 TSC2 TSHR TTL U2AF1 UBR5 VHL VTI1A WAS WIF1 WRN WT1 WWTR1 XPA XPC XPO1 ZNF331 ZNF384 ZNF521
Column: 41467_2021_26745_MOESM12_ESM.xlsx-Suppl_Fig_3b_bottom-Unnamed_3

Genes (16): BCL3 BIRC3 CBFB CBLC CCNE1 CDK12 EGFR ERBB2 FGFR2 IRF4 KIF5B MUC1 MYC NOTCH1 RARA SMARCE1
Column: 41467_2021_26745_MOESM12_ESM.xlsx-Suppl_Fig_9c-gene

Genes (11): BCL3 BIRC3 CBLC CCNE1 CDK12 EGFR ERBB2 IRF4 MYC RARA SMARCE1
Column: 41467_2021_26745_MOESM12_ESM.xlsx-Suppl_Fig10-gene

Paper: PMC8586158
